Gene lists read by software from the paper's tables and supplementary files (Rummagene). Names were converted to human gene symbols, whatever the organism studied; row order is not kept.

Genes (33): ABCC1 ACVR1B AEBP2 AHCY ALOX12 ATP5MC3 AURKA BRD3 BRD4 COPZ1 DECR1 FANCD2 FH FLT3 GABARAPL2 IFNA7 LPIN1 MAP3K5 MTCH1 NCF2 NOX3 NR5A2 PARK7 PLA2G6 POM121L12 RBMS1 RPL8 SETD1B SOCS1 STAT3 USP35 WIPI2 ZEB1
Column: MOL2-19-540-s002.docx-0-Gene_name

Paper: PMC11792990
